Source: Rummagene, which extracts columns of genes from supplementary tables. Genes are given as human symbols even where the study used another organism, and not in the table's order.

Genes (14): CLOCK CDON INSR ATP9A SLC15A4 S100PBP PHACTR2 KCNB1 SULF2 AKAP1 SLC6A11 GPC5 TMEM232 USP6NL
Column: 12967_2022_Article_3815.nxml--Gene
Caption: large communities containing multiple disease signatures and critical SNPs—Community 1 and Community 15 (Table **4**)  Genes identified in the Pain Questionnaire cohort with their tractability as drug targets using annotations from OpenTargets [109]S100PBPATP9AKCNB1CLOCKSLC15A4TMEM232GPC5PHACTR2AKAP1USP6NLCDONINSRSULF2SLC6A11

Paper: PMC9749644
